Paper: PMC4653241
Gene lists read by software from the paper's tables and supplementary files (Rummagene). Names were converted to human gene symbols, whatever the organism studied; row order is not kept.

Column: 335_2015_Article_9606.nxml--BTA
Caption: Table **1**  Genes selected for comparisonAcronymACTBB2MG3PDHHMBSHSP90AB1UBCARL4ABMP4DGAT1ITGA6MYD88AGTPBP1ANKRD32LRP1SYNE2URI1
Genes (15): ACTB, AGTPBP1, ARL4A, B2M, BMP4, DGAT1, HMBS, HSP90AB1, ITGA6, LRP1, MYD88, SLF1, SYNE2, UBC, URI1
